Paper: PMC10811844
Source: Rummagene, which extracts columns of genes from supplementary tables. Genes are given as human symbols even where the study used another organism, and not in the table's order.

Column: 12263_2024_738_MOESM1_ESM.pdf-1-Unnamed_3
Genes (9): ATP2B1, SHROOM3, LUZP2, PRMT7, HOXD9, MUC1, MECOM, TRPM6, DCDC1

Column: 12263_2024_738_MOESM1_ESM.pdf-3-Linked_gene
Genes (6): SHROOM3, SLC22A7, POLH, STBD1, EFNA3, MUC1

Column: 12263_2024_738_MOESM2_ESM.xlsx-Sheet_1-geneSymbol
Genes (44): MYO15A, THBS3, SLC50A1, MIEF2, MUC1, HCN3, YY1AP1, CCDC158, SLC22A7, EFNA3, TRIM46, ABCC10, TNFRSF13B, SHROOM3, EFNA1, ENTREP3, RPL7L1, ATP5F1C, GBA1, RUSC1, ADAM15, ODAPH, GNMT, RIT1, SCAMP3, PEX6, LRRC73, FDPS, YEATS4, CRIP3, RASD1, MTX1, DLK2, SSH1, FAM47E, NUP54, PKLR, ZNF318, ART3, YIPF3, DNPH1, STBD1, LYZ, MSTO1

Column: 12263_2024_738_MOESM3_ESM.xlsx-Sheet_1-geneSymbol
Genes (45): GBA1, MED9, CRIP3, RPL7L1, ATP5F1C, MIEF2, SHROOM3, EFNA1, GNMT, RIT1, MSTO1, RUSC1, SLC22A7, MUC1, FDPS, DLK2, EFNA3, SREBF1, ART3, PKLR, TNFRSF13B, YIPF3, ZNF318, MYO15A, NUP54, TRIM46, MTX1, STBD1, DAP3, CCDC158, PEX6, YY1AP1, SLC50A1, HCN3, ADAM15, TOM1L2, SCAMP3, DNPH1, ALKBH5, LRRC73, FAM47E, ABCC10, RASD1, THBS3, ENTREP3

Column: 12263_2024_738_MOESM4_ESM.xlsx-Sheet_1-geneSymbol
Genes (39): FDPS, FAM47E, SHROOM3, MUC1, GBA1, ENTREP3, STBD1, MTX1, DAP3, DNPH1, MSTO1, PKLR, RUSC1, SLC50A1, ART3, CCDC158, LRRC8A, PEX6, THBS3, SLC22A7, ADAM15, ATP5F1C, DLK2, RIT1, HCN3, GNMT, EFNA1, YY1AP1, RPL7L1, SCAMP3, LRRC73, YIPF3, ABCC10, ZNF318, EFNA3, CRIP3, NUP54, CTU2, TRIM46
